Source: Rummagene, which extracts columns of genes from supplementary tables. Genes are given as human symbols even where the study used another organism, and not in the table's order.

Genes (6): GABARAPL1, GABARAPL2, MAP1LC3A, GABARAP, MAP1LC3C, MAP1LC3B
Column: ppat.1012093.s007.docx-0-Binding_Target

Paper: PMC10986958
